Source: Rummagene, which extracts columns of genes from supplementary tables. Genes are given as human symbols even where the study used another organism, and not in the table's order.

Genes (2201): A2M, ABCA1, ABCB4, ABCB6, ABCB7, ABCC1, ABCC4, ABCC8, ABCC9, ABCG1, ABL1, ACACA, ACACB, ACAT1, ACE, ACE2, ACHE, ACKR1, ACKR2, ACLY, ACO1, ACOT13, ACOX1, ACP1, ACSL5, ACTA2, ACTB, ACTC1, ACTL6A, ACVR1, ACVR1B, ACVR1C, ACVR2A, ACVRL1, ADA, ADAM10, ADAM21, ADAMTS12, ADAMTS9, ADCY5, ADCYAP1, ADGRG1, ADGRG3, ADIPOQ, ADIPOR2, ADM, ADORA2A, ADRA1A, ADRA1B, ADRA1D, ADRB1, ADRB3, ADRM1, AEBP1, AFF1, AFF4, AFP, AGA, AGER, AGO2, AGPAT2, AGRP, AGT, AGTR1, AGTRAP, AHI1, AHR, AIF1, AIP, AJUBA, AK1, AKAP13, AKAP5, AKR1B1, AKT1, ALB, ALDH1A1, ALDH1A2, ALDH2, ALK, ALKBH5, ALOX12, ALOX15, ALOX15B, ALOX5, ALX3, AMH, ANGPT1, ANGPT2, ANK1, ANPEP, ANXA1, ANXA2, ANXA7, AP3B1, APBB1, APBB2, APC, APEX1, APH1A, APLN, APOA1, APOA4, APOE, APP, APPL1, AQP1, AQP4, AQP5, AR, AREG, ARHGAP18, ARHGDIA, ARHGDIG, ARHGEF12, ARHGEF25, ARHGEF28, ARID4A, ARID4B, ARID5B, ARNT, ARNT2, ARRB1, ARRB2, ARSA, ASAH1, ASCL1, ASCL2, ASH2L, ASIP, ATF1, ATF2, ATF3, ATF4, ATF5, ATF6, ATF7IP, ATG12, ATG7, ATIC, ATM, ATN1, ATP1A1, ATP2A1, ATP2A2, ATP7B, ATP8A2, ATP9A, ATR, AURKB, AVP, AXIN1, AZGP1, B2M, B4GALNT1, BACH1, BACH2, BAG1, BAIAP2, BAK1, BARX2, BAX, BBC3, BCAN, BCAP31, BCKDHA, BCL11A, BCL11B, BCL2, BCL2L1, BCL6, BCL6B, BDKRB2, BDNF, BHLHE40, BID, BIRC5, BLOC1S5, BLVRA, BMAL1, BMI1, BMP10, BMP15, BMP2, BMP4, BMP6, BMP7, BMPER, BMPR1A, BMPR1B, BMPR2, BNIP3L, BOC, BRAF, BRCA1, BRD2, BRD4, BRMS1, BSCL2, BSG, BTBD7, BTC, BTG2, BTK, BTNL2, C1QL1, C1QL3, C1QL4, C5, CACNA1C, CADPS, CALCA, CALCR, CALR, CAMK2A, CAMK4, CAMKK2, CAMP, CAPNS1, CARHSP1, CARM1, CASP1, CASP3, CASP8, CASQ2, CASR, CAST, CASZ1, CAT, CAV1, CBFA2T3, CBFB, CBL, CBR1, CBX1, CBX2, CBX3, CBX4, CBX5, CBX7, CCAR1, CCK, CCKAR, CCL1, CCL11, CCL18, CCL2, CCL3, CCL5, CCN1, CCN2, CCN5, CCNA1, CCNA2, CCNC, CCND1, CCND3, CCNE1, CCNK, CCNT1, CCR1, CCR5, CD14, CD2, CD24, CD247, CD28, CD300LF, CD36, CD38, CD3E, CD4, CD40, CD40LG, CD44, CD47, CD5, CD53, CD82, CD86, CD9, CD99, CDC20, CDC27, CDC42, CDCA2, CDCA7L, CDH1, CDH11, CDH2, CDH3, CDH4, CDK1, CDK12, CDK2, CDK2AP1, CDK4, CDK6, CDK8, CDK9, CDKN1A, CDKN1B, CDKN2A, CDKN2B, CDX2, CEACAM1, CEBPA, CEBPB, CEBPD, CEBPE, CEBPZ, CELA2A, CELF1, CERS2, CETP, CFB, CFTR, CGA, CHADL, CHD4, CHD7, CHEK1, CHEK2, CHFR, CHGA, CHI3L1, CHRD, CHRM1, CHRM3, CHRM4, CHRNA4, CHRNB2, CHUK, CIDEC, CIITA, CIP2A, CITED1, CKS1B, CKS2, CLASP2, CLCA2, CLCN5, CLDN1, CLDN2, CLDN3, CLDN4, CLDN6, CLDN7, CLEC11A, CLEC7A, CLOCK, CLU, CNOT7, CNP, CNR1, CNTN1, COL18A1, COL1A1, COL4A3, COL6A1, COL9A1, COMMD1, COMMD3-BMI1, COP1, CPE, CPT1C, CR1L, CREB1, CREB3L1, CREB3L3, CREB5, CREBBP, CREM, CRH, CRHBP, CRHR1, CRHR2, CRIPTO, CRP, CRTC2, CRX, CRY1, CRY2, CRYAB, CSF1, CSF1R, CSF2, CSF3, CSF3R, CSHL1, CSNK2A1, CSNK2A2, CST3, CTBP1, CTBP2, CTF1, CTLA4, CTNNAL1, CTNNB1, CTR9, CTSB, CTSD, CTSK, CTSS, CUL4B, CUX1, CX3CL1, CXCL1, CXCL10, CXCL11, CXCL12, CXCL8, CXCL9, CXCR4, CYBA, CYBB, CYP19A1, CYP1A1, CYP1A2, CYP1B1, CYP27A1, CYP27B1, CYP2E1, CYP2J2, CYP3A4, CYP4A11, CYP4F2, CYP51A1, CYP7A1, CYP8B1, CYSLTR2, DAB2IP, DACH1, DAG1, DBF4B, DBH, DBI, DBP, DCAF1, DCLK1, DCN, DDB2, DDIT3, DDR1, DDX17, DDX5, DECR1, DEF6, DEK, DERL1, DES, DGAT1, DGAT2, DGCR8, DHX9, DICER1, DIO2, DIO3, DIRAS3, DKK1, DLC1, DLG4, DLK1, DLL1, DLL3, DLL4, DLX1, DLX4, DLX5, DMD, DMP1, DMRT1, DMTF1, DNAH8, DNAJA3, DNM2, DNMT1, DNMT3A, DNMT3B, DOCK8, DOK2, DOT1L, DPP4, DPY30, DRAP1, DRD1, DRD2, DROSHA, DSP, DSPP, DTNBP1, DUSP1, DUSP5, DUSP6, DVL1, DYRK1A, DYSF, E2F1, E2F2, E2F3, E2F4, E2F5, E2F6, E2F7, E2F8, EBF1, EBF2, EBI3, ECE1, EDAR, EDF1, EDN1, EDN3, EDNRA, EDNRB, EED, EEF1A1, EEF1A2, EFEMP2, EFNA5, EFNB2, EGF, EGFR, EGLN1, EGR1, EGR2, EGR3, EGR4, EHF, EHMT2, EIF2AK2, EIF2AK3, EIF2AK4, EIF3A, EIF3M, EIF4E, EIF4G1, EIF4G2, ELAVL1, ELF1, ELF2, ELF3, ELF4, ELK1, ELK3, ELK4, ELL, ELOVL2, ELOVL5, ELP1, EMD, EMP2, EMX2, EN1, EN2, ENC1, ENG, ENO1, ENTPD1, ENTPD2, ENTPD5, EOMES, EP300, EP400, EPAS1, EPC1, EPHB1, EPHB2, EPHB4, EPHX2, EPO, EPOR, ERBB2, ERBB3, ERBB4, ERC1, ERCC4, ERCC6, EREG, ERG, ERN1, ERP29, ESR1, ESR2, ESRP2, ESRRA, ESRRB, ESRRG, ETS1, ETS2, ETV1, ETV3, ETV4, ETV5, ETV6, EWSR1, EYA1, EZH2, EZR, F10, F2, F2R, F2RL1, F2RL3, F3, F7, FABP1, FABP2, FABP4, FADD, FAM3B, FANCC, FAS, FASLG, FASN, FAT1, FBLN2, FBLN5, FBN1, FBXO25, FBXO32, FBXW7, FCER1G, FECH, FER, FERMT2, FEV, FGF1, FGF10, FGF13, FGF16, FGF19, FGF2, FGF21, FGF3, FGF4, FGF7, FGF8, FGF9, FGFR1, FGFR2, FGFR3, FGFR4, FGR, FH, FHIT, FHL2, FKBP1A, FKBP1B, FKBP4, FLCN, FLI1, FLT1, FLT3, FLT3LG, FMR1, FN1, FNIP1, FOLR1, FOS, FOSB, FOSL1, FOSL2, FOXA1, FOXA2, FOXA3, FOXC1, FOXC2, FOXD1, FOXD3, FOXF1, FOXG1, FOXH1, FOXJ1, FOXL2, FOXM1, FOXO1, FOXO3, FOXO4, FOXP1, FOXP3, FRAT1, FREM1, FREM2, FRK, FRMD6, FRS2, FSHB, FSHR, FST, FURIN, FUT8, FYN, FZD8, FZR1, G6PC1, G6PC3, G6PD, GAB2, GABARAP, GABPA, GABPB1, GABRA1, GABRG2, GADD45A, GAL3ST1, GALNT6, GAPDH, GAS6, GAST, GATA1, GATA2, GATA3, GATA4, GATA5, GATA6, GBX2, GC, GCG, GCGR, GCK, GDF11, GDF15, GDF2, GDF5, GDF9, GDNF, GFI1, GFI1B, GFPT1, GFRA2, GH1, GHR, GHRH, GHRHR, GHRL, GIT1, GJA1, GJA3, GLI1, GLI2, GLI3, GLIPR2, GLIS2, GMNN, GNA12, GNA13, GNA15, GNAI1, GNAQ, GNAS, GNB1, GNB2, GNB3, GNB5, GNE, GNG13, GNL3, GNMT, GNPAT, GNRH1, GPAM, GPBP1, GPC1, GPD1, GPER1, GPI, GPNMB, GPR119, GPR34, GPR68, GPS1, GPS2, GPX1, GRB10, GRB2, GREM1, GRHL2, GRIA1, GRIA2, GRIN1, GRIN2B, GRIP1, GRM2, GRM3, GRM5, GRM7, GRN, GRP, GRPR, GSC, GSK3A, GSK3B, GSTA4, GTF2F2, GTF2H4, GTF2I, GTF2IRD1, GTF3A, GUSB, H1-1, H1-6, H4C14, HAMP, HAND1, HAND2, HAS1, HBEGF, HCAR1, HCAR2, HCRT, HDAC1, HDAC10, HDAC2, HDAC3, HDAC4, HDAC5, HDAC6, HDAC7, HDAC9, HDC, HDGF, HES1, HES3, HES7, HEXIM1, HEY1, HEY2, HEYL, HGF, HGS, HHEX, HIC1, HIF1A, HIF3A, HIPK2, HIVEP2, HJV, HLF, HLX, HMGA1, HMGA2, HMGB1, HMGCR, HMGN1, HMOX1, HMX2, HNF1A, HNF1B, HNF4A, HNRNPA2B1, HNRNPAB, HNRNPK, HOXA10, HOXA11, HOXA13, HOXA2, HOXA5, HOXA7, HOXA9, HOXB1, HOXB13, HOXB4, HOXB5, HOXB7, HOXB9, HOXC11, HOXC6, HOXC8, HOXC9, HOXD3, HOXD4, HOXD8, HPSE, HR, HRAS, HRG, HSD11B1, HSD17B4, HSF1, HSP90AA1, HSPA5, HSPA9, HSPD1, HSPG2, HTATIP2, HTR2A, HTR2B, HTR2C, HTR3A, HTT, IARS1, IBSP, ICAM1, ICMT, ID1, ID2, ID3, IDH1, IDH2, IFI16, IFI30, IFIH1, IFNA2, IFNAR1, IFNB1, IFNE, IFNG, IFNL1, IFNL2, IFNLR1, IFRD1, IFT57, IGBP1, IGF1, IGF1R, IGF2, IGF2BP1, IGFBP1, IGFBP2, IGFBP4, IGFBP5, IGFBP7, IHH, IKBKB, IKBKG, IKZF1, IL10, IL10RA, IL11, IL12B, IL13, IL15, IL17A, IL17RA, IL18, IL19, IL1A, IL1B, IL1R1, IL1RN, IL2, IL21, IL24, IL27, IL2RG, IL3, IL31, IL32, IL33, IL4, IL5, IL6, IL6R, IL6ST, IL7, IL7R, IL9, ILK, INHA, INHBA, INHBB, INS, INSIG1, INSIG2, INSR, IPMK, IRAK3, IRAK4, IREB2, IRF1, IRF2, IRF4, IRF5, IRF6, IRF7, IRF8, IRS1, IRS2, ISL1, ITGA1, ITGA2, ITGA3, ITGA4, ITGA5, ITGA6, ITGAM, ITGAV, ITGB1, ITGB1BP1, ITGB2, ITGB3, ITGB4, ITGB6, ITIH1, ITK, ITPR1, ITPR2, ITPR3, JAG1, JAG2, JAK1, JAK2, JMJD6, JUN, JUNB, JUND, KAT2B, KAT5, KCNE3, KCNIP2, KCNIP3, KCNJ11, KCNJ2, KCNK9, KCNQ4, KCTD11, KDM2B, KDM3A, KDM4C, KDM5A, KDM5B, KDM8, KDR, KEAP1, KHSRP, KIF3A, KISS1R, KIT, KITLG, KL, KLB, KLF1, KLF10, KLF11, KLF15, KLF2, KLF4, KLF5, KLF6, KLF9, KLK4, KMT2A, KMT2D, KMT2E, KNG1, KRAS, KRIT1, KRT14, KRT17, KRT5, L1CAM, LAMA1, LAMA2, LAMC1, LAMC2, LAMTOR5, LASP1, LATS2, LBX1, LCAT, LCK, LCN2, LDB1, LDLR, LEF1, LEP, LEPR, LEPROT, LEPROTL1, LGALS1, LGALS12, LGALS3, LGI1, LHCGR, LHX1, LHX2, LIF, LIFR, LILRB1, LIMA1, LIMS1, LIMS2, LIN28A, LIPE, LIPG, LMNA, LMNB1, LNX2, LONP1, LOXL2, LPA, LPAR1, LPIN1, LPL, LPXN, LRAT, LRP1, LRP5, LRP6, LRP8, LRPAP1, LRRC8C, LSM1, LSS, LTA, LTB4R, LTBP1, LTBP4, LYL1, MACROH2A1, MAD1L1, MAF, MAFB, MAFG, MAFK, MALSU1, MAML1, MAML2, MAML3, MAOA, MAP2K1, MAP2K2, MAP2K3, MAP2K4, MAP2K5, MAP2K6, MAP2K7, MAP3K1, MAP3K14, MAP3K3, MAP3K4, MAP3K5, MAP3K7, MAP3K8, MAP4K4, MAPK1, MAPK11, MAPK12, MAPK13, MAPK14, MAPK3, MAPK7, MAPK8, MAPK8IP1, MAPK8IP2, MAPK8IP3, MAPK9, MAPKAPK2, MAPKAPK5, MAPT, MARCKSL1, MAT1A, MATK, MAX, MB, MBD2, MBD3, MBTPS1, MC1R, MC4R, MCAM, MCM7, MDM2, MECOM, MECP2, MED1, MED13, MED14, MED28, MED30, MEDAG, MEF2A, MEF2C, MEF2D, MEIS1, MEMO1, MEN1, MEOX1, MEOX2, MERTK, MET, MGAT3, MGAT5, MIA, MIB1, MIF, MINDY3, MITF, MKNK1, MKX, MLX, MLXIPL, MME, MMP1, MMP12, MMP14, MMP2, MMP3, MMP7, MMP9, MNT, MNX1, MPL, MPZ, MRAS, MRPL14, MRTFA, MRTFB, MS4A1, MSC, MSGN1, MSI1, MSRA, MST1, MST1R, MSTN, MSX1, MSX2, MTA1, MTA2, MTA3, MTBP, MTDH, MTG1, MTM1, MTOR, MTPN, MTTP, MUC4, MXD1, MXD3, MXD4, MXI1, MYB, MYBL1, MYBL2, MYC, MYCBP, MYCL, MYCN, MYD88, MYF6, MYH9, MYL2, MYOC, MYOD1, MYOG, MYSM1, NAA10, NAB2, NACA, NAMPT, NANOG, NBEAL2, NCAM1, NCOA1, NCOA2, NCOA3, NCOA5, NCOA6, NCOR1, NCOR2, NCR2, NCSTN, NDFIP1, NDFIP2, NDN, NDUFA13, NEDD9, NEFL, NEIL2, NEK6, NEK7, NELFB, NET1, NEU1, NEUROD1, NEUROD2, NEUROG1, NEUROG2, NEUROG3, NF1, NF2, NFASC, NFAT5, NFATC1, NFATC2, NFATC3, NFATC4, NFE2, NFIA, NFIB, NFIC, NFIL3, NFIX, NFKB1, NFKB2, NFKBIA, NFKBIB, NFX1, NFYA, NFYB, NFYC, NGF, NGFR, NHERF1, NHERF2, NKX2-1, NKX2-2, NKX2-3, NKX2-5, NKX3-1, NKX3-2, NKX6-1, NLN, NLRC5, NLRP12, NLRP3, NME1, NMNAT1, NOBOX, NOD2, NODAL, NOG, NOS1, NOS2, NOS3, NOTCH1, NOTCH2, NOTCH3, NOTCH4, NOX1, NOX4, NOX5, NOXO1, NPC1, NPC1L1, NPC2, NPFF, NPM1, NPPA, NPPB, NPPC, NPR1, NPS, NPY, NQO1, NQO2, NR0B1, NR0B2, NR1D2, NR1H2, NR1H3, NR1H4, NR1I2, NR1I3, NR2C1, NR2C2, NR2E1, NR2F1, NR2F2, NR2F6, NR3C1, NR3C2, NR4A1, NR4A2, NR4A3, NR5A2, NRAS, NREP, NRF1, NRG1, NRG2, NRIP1, NRL, NRP1, NRTN, NRXN1, NSD2, NSD3, NTF3, NTF4, NTN4, NTRK1, NTRK2, NTRK3, NUBP1, NUBPL, NUCB2, NUCLEOLIN, NUDT2, NUMB, NUMBL, NUP155, NUPR1, OBP2B, OCLN, OGA, OGT, OLFM2, OLR1, OMA1, OMG, ONECUT1, OSBPL8, OSM, OTUD7B, OTX2, OXT, P2RX4, P2RY14, PADI4, PAF1, PAK1, PAPOLA, PAPPA, PARG, PARM1, PARP1, PARP2, PAX1, PAX2, PAX3, PAX5, PAX6, PAX7, PAX8, PAXIP1, PBRM1, PBX1, PBX2, PCBP2, PCDH11Y, PCK1, PCSK2, PCSK9, PCYT1A, PCYT2, PDCD1, PDCD4, PDCD6IP, PDE10A, PDE11A, PDE3B, PDE5A, PDE6B, PDGFB, PDGFC, PDGFD, PDGFRA, PDGFRB, PDLIM2, PDPK1, PDX1, PDZK1, PEA15, PECAM1, PELP1, PENK, PEX5L, PFKFB1, PFKFB3, PFN1, PGR, PHB2, PHC1, PHC2, PHEX, PHF21A, PHF8, PHGDH, PHLDA1, PHOX2A, PHOX2B, PIAS1, PIK3C3, PIK3CA, PIK3CD, PIK3CG, PIK3R1, PIM1, PIM2, PIN1, PINK1, PITPNA, PITX2, PITX3, PKD1, PKIA, PKM, PKN1, PKNOX1, PLA2G2F, PLA2G4A, PLA2G5, PLA2G6, PLAA, PLAG1, PLAGL1, PLAGL2, PLAT, PLAU, PLAUR, PLCD4, PLCE1, PLCG1, PLCL2, PLD1, PLD2, PLIN1, PLIN5, PLK1, PLN, PLPP3, PML, PMP22, PNKP, PNPLA2, PNPLA8, POLR2A, POMC, POR, POSTN, POU2AF1, POU2F1, POU2F2, POU3F2, POU3F4, POU4F1, POU4F2, POU5F1, PPARA, PPARD, PPARG, PPARGC1A, PPARGC1B, PPBP, PPIF, PPIG, PPM1A, PPM1B, PPP1CA, PPP1R14B, PPP1R1B, PPP2CA, PPP2R5A, PPP3CA, PPP3R1, PPRC1, PRAG1, PRDM1, PRDM16, PRDM5, PRDM8, PRDX1, PRDX4, PRKAA1, PRKAA2, PRKACA, PRKAG3, PRKAR1A, PRKCA, PRKCB, PRKCD, PRKCE, PRKCG, PRKCI, PRKCQ, PRKCZ, PRKG1, PRKG2, PRKN, PRKRA, PRL, PRLR, PRMT1, PRMT5, PRMT6, PRNP, PROC, PROCR, PROK1, PROK2, PROX1, PRRX1, PRSS8, PSEN1, PSEN2, PSENEN, PSG1, PSMB5, PSMB9, PSMC3, PSMC5, PSMD10, PSMD4, PTBP1, PTCH1, PTEN, PTF1A, PTGER1, PTGER2, PTGER4, PTGES, PTGES3, PTGFR, PTGS1, PTGS2, PTH, PTH1R, PTHLH, PTK2, PTK2B, PTK6, PTN, PTP4A2, PTP4A3, PTPA, PTPN1, PTPN11, PTPN6, PTPRA, PTPRE, PTPRJ, PTPRR, PTPRS, PTPRT, PTTG1, PTX3, PURB, RAB1A, RAB1B, RAB7A, RABL6, RAC1, RAC2, RACK1, RAD9A, RAF1, RALA, RALBP1, RAMAC, RANBP9, RAP1A, RAP1B, RAP1GAP, RAPGEF3, RAPSN, RARA, RARB, RARG, RASGRF1, RASSF1, RASSF5, RASSF8, RB1, RB1CC1, RBCK1, RBFOX2, RBL1, RBL2, RBM14, RBM17, RBM5, RBP1, RBP3, RBP4, RBPJ, RBPJL, RBX1, RCAN1, RCE1, RCOR1, RCOR2, RECK, REL, RELA, RELN, REN, REST, RET, RETN, RETNLB, RFX1, RFX2, RFX3, RFX5, RFXANK, RGL2, RGS19, RGS2, RGS4, RHEB, RHO, RHOA, RHOB, RHOJ, RICTOR, RIGI, RILP, RIPK2, RLIM, RLN1, RLN2, RNASE2, RND3, RNF2, RNF216, RNF31, RNF40, RNF8, ROR2, RORA, RORC, RPLP2, RPRD1A, RPS6KA3, RPS6KA5, RPS6KB1, RPSA, RPTOR, RRM2, RRP1B, RSF1, RTKN, RTN4, RUNX1, RUNX1T1, RUNX2, RUNX3, RUVBL2, RXRA, RXRB, RXRG, S100A1, S100A10, S100A12, S100A4, S100A6, S100B, S100P, S1PR1, S1PR2, S1PR3, SAFB, SAG, SAMHD1, SAMSN1, SAP30, SART1, SASH1, SAT1, SATB1, SAV1, SBDS, SCAP, SCARB1, SCD, SCG5, SCGB1A1, SCGB3A2, SCIN, SCN1B, SCP2, SCT, SCTR, SCUBE3, SCX, SDC2, SDC4, SDCBP, SDHA, SELP, SELPLG, SEMA3F, SEMA5A, SEMA7A, SENP1, SENP2, SERPINA3, SERPINB5, SERPINC1, SERPINE1, SERPINE2, SERPINF1, SERPINH1, SERTAD2, SET, SETD3, SF1, SF3B2, SFRP1, SFRP2, SFRP4, SFTPA1, SGCB, SGCD, SGK1, SH3KBP1, SHC1, SHH, SHOX, SHOX2, SIAH1, SIAH2, SIGIRR, SIM1, SIM2, SIN3A, SIN3B, SIRT1, SIRT2, SIRT6, SIX1, SIX4, SIX5, SKI, SKIL, SKP2, SLC13A1, SLC16A1, SLC18A3, SLC22A2, SLC25A13, SLC27A1, SLC27A4, SLC29A1, SLC2A1, SLC2A4, SLC2A5, SLC30A3, SLC30A7, SLC3A2, SLC6A3, SLC8A1, SLC9A1, SMAD1, SMAD2, SMAD3, SMAD4, SMAD5, SMAD6, SMAD7, SMARCA2, SMARCA4, SMARCB1, SMARCD3, SMARCE1, SMO, SMOC2, SMPD1, SMURF2, SMYD3, SNAI1, SNAI2, SNCA, SND1, SNED1, SNF8, SNIP1, SNRK, SNTA1, SNW1, SOAT1, SOCS1, SOCS2, SOCS6, SOCS7, SOD1, SOD2, SOD3, SORL1, SOST, SOX1, SOX10, SOX11, SOX17, SOX2, SOX21, SOX3, SOX4, SOX5, SOX7, SOX9, SP1, SP2, SP3, SP4, SPARC, SPDEF, SPHK1, SPI1, SPIB, SPINT1, SPP1, SPRY1, SPRY2, SPTAN1, SPTBN1, SPTLC1, SPTLC2, SQSTM1, SRA1, SRC, SREBF1, SRF, SRFBP1, SRSF1, SRSF2, SRY, SS18, SSBP1, SSPN, SSRP1, SST, SSTR2, SSTR3, ST8SIA1, STAMBP, STAT1, STAT3, STAT4, STAT5A, STAT5B, STAT6, STIM1, STK11, STK16, STK17A, STK25, STK3, STK40, STMN1, STRA6, STRAP, STUB1, STX2, SUFU, SULT1E1, SUMO1, SUPT16H, SURF1, SUV39H1, SUZ12, SYNJ2BP, SYVN1, TAB1, TAB2, TAC1, TAF4, TAF4B, TAF7L, TAP1, TARBP2, TAS1R3, TASP1, TAT, TBC1D10A, TBK1, TBL1X, TBP, TBX1, TBX2, TBX20, TBX4, TBX5, TBX6, TBXA2R, TBXT, TCF12, TCF3, TCF4, TCF7, TCF7L1, TCF7L2, TCL1A, TCOF1, TDG, TEAD1, TEAD2, TEAD3, TEAD4, TEF, TERF2, TERT, TET1, TET2, TEX11, TFAM, TFAP2A, TFAP2B, TFAP2C, TFAP4, TFCP2, TFCP2L1, TFDP1, TFDP2, TFE3, TFEC, TFF3, TFRC, TG, TGFA, TGFB1, TGFB1I1, TGFB2, TGFB3, TGFBR1, TGFBR2, TGFBR3, TGM2, THBS1, THBS2, THBS4, THOC5, THPO, THRA, THRAP3, THRB, TIA1, TICAM1, TICAM2, TIMP1, TIMP2, TIMP3, TLE1, TLR2, TLR3, TLR4, TLR7, TLR9, TLX1, TMBIM1, TMBIM6, TMPRSS4, TMSB4X, TNC, TNF, TNFAIP6, TNFRSF1A, TNFRSF1B, TNFRSF8, TNFRSF9, TNFSF10, TNFSF11, TNFSF12, TNFSF13, TNFSF13B, TNKS, TOB1, TOP2A, TOPBP1, TOPORS, TOR2A, TOX4, TP53, TP63, TP73, TPH2, TPM3, TPPP3, TRA, TRADD, TRAF2, TRAF3, TREM1, TRH, TRHR, TRIB3, TRIM24, TRIM28, TRIM41, TRIM54, TRIM71, TRPC3, TRPC6, TRPM2, TRPS1, TRPV1, TRPV5, TRRAP, TSC1, TSC2, TSLP, TSN, TSPYL5, TUBB1, TWIST1, TWIST2, TWSG1, TXN, TXN2, TXNDC5, TXNIP, TYMS, UBB, UBD, UBE2D1, UBE2I, UBE3A, UCP1, UGCG, UGDH, UPF2, URI1, USF1, USF2, USP1, USP18, USP2, USP37, USP6, USP9X, UTRN, UXT, VAMP7, VAV2, VAX2, VCAN, VEGFA, VEGFC, VGLL3, VHL, VIM, VIP, VIPAS39, VLDLR, VSNL1, VTN, WAC, WASHC1, WDR77, WDTC1, WIF1, WNT1, WNT10B, WNT11, WNT3, WNT3A, WNT4, WNT5A, WNT7A, WNT7B, WT1, WWC1, WWOX, WWTR1, XAF1, XBP1, XDH, XIAP, XPA, XPC, YAP1, YBX1, YBX3, YES1, YWHAZ, YY1, YY2, ZAP70, ZBED6, ZBTB10, ZBTB16, ZBTB20, ZBTB7A, ZBTB7B, ZDHHC2, ZDHHC7, ZEB1, ZEB2, ZFP36, ZFP57, ZFPM2, ZFYVE9, ZHX2, ZIC2, ZMIZ1, ZMPSTE24, ZNF100, ZNF202, ZNF217, ZNF224, ZNF254, ZNF281, ZNF326, ZNF350, ZNF423, ZNF429, ZNF43, ZNF431, ZNF467, ZNF528, ZNF608, ZNF652, ZNF665, ZNF708, ZNF746, ZNF85, ZYX
Column: elife-25605-supp4.xlsx-UA_vs_0-Upstream_regulators
Caption: compared to medaka (top candidates in Supplementary file 3, and a full list in **Supplementary file 4**)  List of canonical pathways and upstream regulators predicted by Ingenuity Pathway Analysis.DOI: http://dx.doi.org/10.7554/eLife.25605.026

Genes (1446): A2M, ABCA1, ABCB4, ABCB6, ABCC1, ABCC8, ABCG1, ABL1, ACACA, ACACB, ACE, ACE2, ACHE, ACKR2, ACO1, ACOX1, ACSL5, ACTA2, ACTB, ACTL6A, ACVR1C, ACVRL1, ADA, ADAM10, ADAM17, ADAMTS12, ADCYAP1, ADIPOQ, ADIPOR2, ADM, ADORA2A, ADORA2B, ADRA1B, ADRB3, AEBP1, AGER, AGPAT2, AGT, AGTR1, AGTR2, AHI1, AHR, AKT1, AKT2, AKT3, ALB, ALDH1A1, ALDH1A2, ALDH2, ALOX12, ALOX15, ALOX5, ANGPT1, ANGPT2, ANPEP, ANXA1, ANXA2, ANXA7, APBB1, APC, APH1A, APLN, APOA1, APOA2, APOA4, APOE, APP, AQP5, AR, AREG, ARHGDIG, ARID4B, ARNT, ARNT2, ARRB1, ARRB2, ASAH1, ASCL1, ASIP, ATF1, ATF2, ATF3, ATF4, ATF6, ATG7, ATIC, ATM, ATP2A2, ATP7B, ATP8A2, ATR, AURKA, AURKB, AVP, AXIN1, AXL, AZGP1, BACH1, BACH2, BAG1, BAK1, BAX, BCKDK, BCL11B, BCL2, BCL2L1, BCL3, BCL6, BCL6B, BDKRB2, BDNF, BGN, BID, BLOC1S5, BMAL1, BMI1, BMP15, BMP2, BMP4, BMP6, BMP7, BMPER, BMPR1A, BMPR1B, BNIP3L, BRAF, BRCA1, BRD2, BRD4, BSG, BTC, BTG2, BTNL2, C1QA, C3, C5, C5AR1, CALCA, CALR, CAMK4, CAMP, CARM1, CASP1, CASP3, CASP8, CASQ2, CASR, CASZ1, CAT, CAV1, CBFA2T3, CBFB, CBL, CBX7, CCAR1, CCK, CCL11, CCL2, CCL3, CCL5, CCN1, CCN2, CCN5, CCND1, CCNE1, CCNK, CCR1, CCR5, CD14, CD2, CD200, CD24, CD247, CD28, CD36, CD38, CD3E, CD4, CD40, CD40LG, CD44, CD47, CD5, CD53, CD86, CD9, CD99, CDC42, CDH1, CDH11, CDH2, CDK1, CDK2, CDK5, CDK6, CDK8, CDK9, CDKN1A, CDKN1B, CDKN2A, CDKN2B, CDX1, CDX2, CEACAM1, CEBPA, CEBPB, CEBPD, CEBPE, CETP, CFLAR, CFTR, CGA, CHADL, CHD4, CHD7, CHEK1, CHEK2, CHRM1, CHRM3, CHUK, CIDEC, CIITA, CIP2A, CKS1B, CLCN5, CLDN2, CLDN7, CLEC11A, CLEC7A, CLOCK, CLU, CNR1, CNTF, COL18A1, COL4A3, COL6A1, COL9A1, COMMD1, COMMD3-BMI1, CORT, CPE, CPT1C, CR1L, CREB1, CREB3L1, CREBBP, CREM, CRH, CRHR1, CRP, CRYAB, CSF1, CSF1R, CSF2, CSF2RA, CSF2RB, CSF3, CSHL1, CSK, CSNK2A1, CST3, CTBP1, CTBP2, CTF1, CTLA4, CTNNB1, CTSB, CTSS, CUL4B, CUX1, CX3CL1, CXCL10, CXCL12, CXCL8, CXCR4, CYBA, CYBB, CYLD, CYP19A1, CYP1A1, CYP1A2, CYP1B1, CYP27A1, CYP27B1, CYP2E1, CYP2J2, CYP3A4, CYP4F2, CYP51A1, CYP7A1, DACH1, DAG1, DBH, DCAF1, DCLK1, DCN, DDIT3, DDR1, DDX17, DDX25, DDX5, DECR1, DEF6, DES, DGAT2, DGCR8, DICER1, DIO2, DIRAS3, DKK1, DLC1, DLL1, DLL4, DMD, DMP1, DNMT1, DNMT3B, DOCK8, DPP4, DRD1, DRD2, DSP, DTNBP1, DTX1, DUSP1, DUSP5, DYRK1A, E2F1, E2F2, E2F3, E2F4, E2F6, EBF1, EBF2, EBI3, EDN1, EDN3, EDNRA, EEF1A2, EFNB2, EGF, EGFR, EGLN1, EGR1, EGR2, EGR3, EGR4, EHF, EIF2AK2, EIF2AK3, EIF2AK4, EIF3A, EIF4E, EIF4G1, EIF4G2, ELANE, ELAVL1, ELF3, ELF4, ELK1, ELK3, ELK4, ELOVL5, EMX2, ENG, ENTPD5, EOMES, EP300, EP400, EPAS1, EPHB1, EPHB2, EPHB4, EPHX2, EPO, ERBB2, ERBB3, ERBB4, EREG, ERG, ERN1, ERP29, ERVW-1, ESR1, ESR2, ESRRA, ESRRG, ETS1, ETS2, ETV1, ETV4, ETV5, ETV6, EZH2, EZR, F10, F2, F2R, F2RL1, F3, F7, FAAH, FABP2, FABP4, FADD, FAS, FASLG, FASN, FAT1, FBN1, FBXO32, FBXW7, FCER1G, FCGR2A, FGF1, FGF10, FGF19, FGF2, FGF21, FGF3, FGF4, FGF7, FGF8, FGF9, FGFR1, FGFR2, FGFR3, FHL2, FKBP4, FLI1, FLNA, FLT1, FLT3LG, FMR1, FN1, FNIP1, FOS, FOSB, FOSL1, FOSL2, FOXA1, FOXA2, FOXA3, FOXC1, FOXC2, FOXF1, FOXL2, FOXM1, FOXO1, FOXO3, FOXO4, FOXP1, FOXP3, FSHB, FSHR, FST, FTH1, FUT8, FYN, FZD8, GAB2, GABPA, GABPB1, GADD45A, GAL3ST1, GAPDH, GAS6, GAST, GATA1, GATA2, GATA3, GATA4, GATA6, GCG, GCK, GDF2, GDF9, GDNF, GFI1, GFI1B, GFPT1, GH1, GHR, GHRH, GHRL, GJA1, GLI1, GLI2, GLI3, GLIPR2, GLIS2, GMNN, GNA12, GNA13, GNAI2, GNAQ, GNAS, GNB3, GNL3, GNMT, GNRH1, GPC1, GPER1, GPX1, GRB2, GRHL2, GRM3, GRM5, GRN, GRP, GSC, GSK3B, GTF2IRD1, H1-6, HAND1, HAND2, HBEGF, HCAR2, HDAC1, HDAC2, HDAC3, HDAC4, HDAC5, HDAC6, HDC, HES1, HEXIM1, HEY1, HEY2, HGF, HIC1, HIF1A, HIF3A, HIPK2, HLX, HMGA1, HMGA2, HMOX1, HNF1A, HNF1B, HNF4A, HNRNPA2B1, HNRNPAB, HNRNPK, HOXA10, HOXA5, HOXA9, HOXB13, HOXB4, HOXB5, HOXB7, HOXC8, HOXD3, HR, HRAS, HRG, HSD11B1, HSD17B4, HSF1, HSP90AA1, HSP90B1, HSPA5, HSPA9, HSPG2, HTATIP2, HTT, ICAM1, ID1, ID2, ID3, IFI16, IFNA2, IFNA4, IFNAR1, IFNB1, IFNE, IFNG, IFNL1, IFNL2, IFRD1, IFT57, IGF1, IGF1R, IGF2, IGF2BP1, IGFBP1, IGFBP2, IGFBP4, IGFBP5, IGFBP7, IHH, IKBKB, IKBKE, IKBKG, IKZF1, IL10, IL10RA, IL11, IL11RA, IL12A, IL12B, IL13, IL15, IL17A, IL17RA, IL18, IL19, IL1A, IL1B, IL1R1, IL1RN, IL2, IL21, IL22, IL24, IL27, IL2RA, IL2RG, IL3, IL31, IL32, IL33, IL4, IL4R, IL5, IL6, IL6R, IL6ST, IL7, ILK, INHA, INHBA, INHBB, INS, INSIG1, INSIG2, INSR, IPMK, IRAK3, IRAK4, IREB2, IRF1, IRF2, IRF3, IRF4, IRF5, IRF6, IRF7, IRF8, IRF9, IRS1, IRS2, ISL1, ITCH, ITGA1, ITGA2, ITGA3, ITGA4, ITGA5, ITGA6, ITGA9, ITGAM, ITGAV, ITGB1, ITGB1BP1, ITGB2, ITGB3, ITGB6, ITIH1, ITK, ITPR1, JAG1, JAG2, JAK1, JAK2, JUN, JUNB, JUND, KAT5, KCNIP3, KCNJ11, KCNK9, KDM1A, KDM2B, KDM5B, KDR, KEAP1, KISS1, KISS1R, KITLG, KL, KLF1, KLF10, KLF11, KLF15, KLF2, KLF4, KLF5, KLF6, KLF9, KMT2A, KMT2D, KNG1, KRAS, KRIT1, KRT17, LAMA2, LAMC1, LCAT, LCK, LCN2, LDLR, LEF1, LEP, LEPR, LGALS1, LGALS3, LHCGR, LHX1, LHX6, LIF, LIN28A, LIPE, LMNA, LNX2, LOXL2, LPIN1, LPL, LRAT, LRP1, LRP5, LRP6, LRPAP1, LTA, LTB4R, LTBP1, LTBP4, LTBR, LYL1, LYN, MACROH2A1, MAF, MAFB, MAFG, MAFK, MALSU1, MAML1, MAOA, MAP2K1, MAP2K2, MAP2K3, MAP2K4, MAP2K5, MAP2K6, MAP2K7, MAP3K1, MAP3K14, MAP3K3, MAP3K4, MAP3K5, MAP3K7, MAP3K8, MAP4K4, MAPK1, MAPK10, MAPK11, MAPK12, MAPK13, MAPK14, MAPK3, MAPK7, MAPK8, MAPK8IP1, MAPK9, MAPKAPK2, MAPT, MAT1A, MAVS, MAX, MB, MBD2, MBTPS1, MC1R, MCAM, MDK, MDM2, MECOM, MECP2, MED1, MED13, MED28, MEF2A, MEF2C, MEF2D, MEIS1, MEMO1, MEN1, MEOX2, MERTK, MET, MGAT3, MIA, MIB1, MIF, MITF, MKNK1, MLXIPL, MMP1, MMP12, MMP14, MMP2, MMP9, MNT, MRPL14, MRTFA, MRTFB, MSC, MST1, MST1R, MSTN, MSX1, MSX2, MTA1, MTA3, MTDH, MTM1, MTOR, MTPN, MTTP, MUC1, MUC4, MXD1, MXI1, MYB, MYBL2, MYC, MYCN, MYD88, MYF6, MYOC, MYOCD, MYOD1, MYOG, MYT1, NAB2, NANOG, NCAM1, NCOA1, NCOA2, NCOA3, NCOA6, NCOR1, NCOR2, NCR2, NCSTN, NDN, NDRG1, NDUFA13, NEDD9, NELFB, NET1, NEUROD1, NEUROG1, NEUROG3, NF1, NFAT5, NFATC1, NFATC2, NFATC3, NFATC4, NFE2, NFE2L2, NFIA, NFIL3, NFIX, NFKB1, NFKB2, NFKBIA, NFKBIB, NFYA, NGF, NGFR, NHERF1, NKX2-1, NKX2-3, NKX2-5, NKX6-1, NLRP12, NLRP3, NME1, NOBOX, NOD2, NODAL, NOG, NOS1, NOS2, NOS3, NOTCH1, NOTCH2, NOTCH3, NOTCH4, NOX1, NOX4, NPC1, NPC2, NPM1, NPPA, NPPB, NPPC, NPR1, NPY, NQO1, NQO2, NR0B1, NR0B2, NR1H2, NR1H3, NR1H4, NR1I2, NR1I3, NR2C2, NR2F1, NR2F2, NR3C1, NR3C2, NR4A1, NR4A2, NR4A3, NR5A1, NR5A2, NRAS, NREP, NRF1, NRG1, NRIP1, NRL, NRTN, NSD2, NTF3, NTF4, NTRK1, NTRK2, NUMB, NUMBL, NUPR1, OGA, OGT, OLR1, OMA1, ONECUT1, ORMDL3, OSBPL8, OSM, OTX2, OXT, P2RY14, PAF1, PAK1, PAPOLA, PARP1, PARP2, PAX1, PAX2, PAX3, PAX5, PAX6, PAX7, PAX8, PBX1, PCDH11Y, PCGF2, PCK1, PCSK1, PCSK2, PDCD1, PDCD4, PDE5A, PDGFB, PDGFC, PDGFRA, PDGFRB, PDLIM2, PDX1, PDZK1, PEA15, PECAM1, PELP1, PEX5L, PGF, PGR, PHB2, PHC2, PHF21A, PIAS1, PIK3CA, PIK3CG, PIK3R1, PIM1, PIM2, PIN1, PITX2, PKD1, PKM, PKN1, PLA2G4A, PLA2G5, PLAG1, PLAGL1, PLAT, PLAU, PLAUR, PLCD1, PLCG1, PLD1, PLD2, PLG, PLIN5, PLK1, PLK2, PML, PNN, PNPLA2, PNPLA8, POMC, POR, POSTN, POU2F1, POU2F2, POU4F1, POU4F2, POU5F1, PPARA, PPARD, PPARG, PPARGC1A, PPARGC1B, PPBP, PPIF, PPP1R14B, PPP2CA, PPP3CA, PPP3R1, PPRC1, PRDM1, PRDM5, PRDM8, PRKAA1, PRKAA2, PRKACA, PRKAR1A, PRKAR2B, PRKCA, PRKCB, PRKCD, PRKCE, PRKCG, PRKCI, PRKCQ, PRKCZ, PRKD1, PRKG1, PRKN, PRL, PRLR, PRMT5, PRNP, PROC, PROX1, PRRX1, PSEN1, PSEN2, PSMB10, PSMB8, PSMB9, PTCH1, PTEN, PTF1A, PTGER1, PTGER2, PTGER4, PTGES, PTGFR, PTGS1, PTGS2, PTH, PTH1R, PTHLH, PTK2, PTK2B, PTP4A3, PTPN1, PTPN11, PTPN6, PTPRE, PTPRJ, PTPRR, PTTG1, PTX3, RAB1A, RABL6, RAC1, RACK1, RAF1, RALA, RANBP9, RAPGEF3, RARA, RARB, RARG, RASGRF1, RASSF1, RB1, RBCK1, RBL1, RBL2, RBM5, RBP1, RBP4, RBPJ, RBX1, RCAN1, REL, RELA, RELB, RELN, REN, REST, RET, RETN, RETNLB, RFX5, RGCC, RGS19, RGS2, RHO, RHOA, RHOB, RICTOR, RIGI, RIPK2, RLIM, RLN1, RLN2, RND3, RNF2, RNF216, RNF31, ROCK1, ROCK2, RORA, RORC, RPS6KA4, RPS6KA5, RPS6KB1, RPSA, RPTOR, RTN4, RUNX1, RUNX2, RUNX3, RXRA, RXRB, RXRG, S100A4, S100A6, S100B, S1PR2, S1PR3, SAMSN1, SASH1, SAT1, SATB1, SCAP, SCARB1, SCD, SCGB1A1, SCP2, SCUBE3, SCX, SDCBP, SELP, SELPLG, SEMA7A, SENP1, SERPINB2, SERPINB5, SERPINE1, SERPINF1, SET, SF1, SFRP1, SFRP4, SFTPA1, SFTPD, SGK1, SH3KBP1, SHANK3, SHC1, SHH, SIGIRR, SIM1, SIM2, SIN3A, SIRT1, SIRT2, SIRT3, SIRT6, SIX1, SIX5, SKI, SKIL, SKP2, SLC13A1, SLC18A3, SLC29A1, SLC2A1, SLC6A3, SMAD1, SMAD2, SMAD3, SMAD4, SMAD5, SMAD6, SMAD7, SMARCA2, SMARCA4, SMARCB1, SMARCD3, SMARCE1, SMO, SMOC2, SMPD1, SMTNL1, SMURF1, SMURF2, SMYD3, SNAI1, SNAI2, SNCA, SOAT1, SOCS1, SOCS3, SOCS6, SOD1, SOD2, SOX1, SOX10, SOX11, SOX2, SOX3, SOX4, SOX7, SOX8, SOX9, SP1, SP3, SP4, SPARC, SPDEF, SPHK1, SPHK2, SPI1, SPIB, SPINT2, SPP1, SPRY1, SPRY2, SPTLC2, SQSTM1, SRA1, SRC, SREBF1, SREBF2, SRF, SRSF1, SRSF2, SST, ST8SIA1, STAR, STAT1, STAT2, STAT3, STAT4, STAT5A, STAT5B, STAT6, STIM1, STING1, STK11, STK40, STUB1, SURF1, SUV39H1, SUZ12, SYVN1, TAB1, TAC1, TACR1, TAF4, TAF4B, TAF7L, TAL1, TAS1R3, TASP1, TBK1, TBX2, TBX3, TBX5, TBXT, TCF12, TCF3, TCF4, TCF7L1, TCF7L2, TERT, TET1, TET2, TFAM, TFAP2A, TFAP2B, TFAP2C, TFAP4, TFDP1, TFE3, TFEB, TG, TGFA, TGFB1, TGFB1I1, TGFB2, TGFB3, TGFBR1, TGFBR2, TGM2, THBS1, THBS2, THBS4, THPO, THRA, THRB, THY1, TICAM1, TICAM2, TIMP1, TIMP2, TIMP3, TLR2, TLR3, TLR4, TLR7, TLR8, TLR9, TLX1, TLX3, TMBIM6, TMSB4X, TNC, TNF, TNFAIP3, TNFRSF1A, TNFRSF1B, TNFRSF8, TNFRSF9, TNFSF10, TNFSF11, TNFSF12, TNFSF13, TNFSF13B, TNK1, TOB1, TOPBP1, TP53, TP63, TP73, TPM3, TRA, TRADD, TRAF2, TRAF3, TREM1, TRH, TRIB3, TRIM24, TRIM28, TRPM2, TRPS1, TRPV1, TRPV4, TSC1, TSC2, TSC22D3, TSLP, TWIST1, TWIST2, TXN, TXNIP, UBD, UBE2I, UBE3A, UCN, UCP1, UPF2, USF1, USF2, UXT, VCAN, VDR, VEGFA, VEGFC, VGLL3, VHL, VIM, VIP, VLDLR, VSX1, VTN, WDR77, WDTC1, WNT1, WNT10B, WNT11, WNT3A, WNT4, WNT5A, WNT7A, WNT7B, WT1, WWC1, WWOX, WWTR1, XBP1, XDH, YAP1, YBX1, YY1, ZBTB16, ZBTB17, ZBTB20, ZBTB33, ZBTB7A, ZBTB7B, ZEB1, ZEB2, ZFP36, ZMPSTE24, ZNF217
Column: elife-25605-supp4.xlsx-UA_vs_sham-Upstream_regulators

Paper: PMC5498136
